Paper: PMC12394097 (part 2 of 5)
Source: Rummagene, which extracts columns of genes from supplementary tables. Genes are given as human symbols even where the study used another organism, and not in the table's order.

Column: 12672_2025_2630_MOESM1_ESM.xls-table5-Unnamed_8
Genes (159): ITGA9, PIAS3, RFC3, PSMD4, MYD88, METTL2B, CD28, PPP3CC, MAP2K4, COMP, RARB, DPM2, AOX1, PLCB4, ABCA6, SLC33A1, GNB4, CREBBP, CTSZ, IGF1, ADCY5, CACNB4, PGM2, SULT1A1, ACAT2, ITGA4, ERCC5, WNT9B, ENPP1, ADRB3, XRCC2, TNFSF10, CD86, YOD1, AOC2, KRAS, GLUD1, NEU2, UGT1A5, GLS2, DGKH, IFNA5, FUT7, ADSS2, TP73, PFKM, SHC1, GALNTL6, ST3GAL2, PPP1R14A, STX6, SNRNP27, HGD, RFC4, ACADM, CYP2C18, OR2M2, TNF, EP300, MDH2, PFKFB4, PRKCA, UPP2, VNN1, CACNB3, FCER1G, PALS1, CYP27B1, SERPIND1, LARS2, B4GALT1, PML, FLAD1, ALDH3A1, ADCY6, GAD2, PPARGC1A, GADD45B, CCL5, LAMA1, C6, BAD, EXOSC2, PMVK, PTGER3, HERC1, RPL5, NGEF, NLGN1, ALS2, UXS1, TRDMT1, IFNA4, GP9, ST3GAL1, SPHK2, WASF1, H2AC1, FZD7, CA2, FN1, IL21R, CTSG, RRM2B, PDHA2, PRKCB, CYP3A4, SLC2A4, B3GAT1, ALDH2, CD80, WARS1, SCP2, GSTT1, TUBB4B, LALBA, MAP3K20, CARD11, EIF4EBP1, COMT, APOA2, POLE3, ALAD, PDHA1, TAF9B, MBOAT2, EGF, CALM1, MMP2, GNS, PPP3R1, MT-CYB, CTNNB1, POLR2J, FPGS, PAX6, BHLHE40, FZD6, MTFMT, FEN1, LPCAT4, DHRS3, LEF1, RFXAP, CREB3L4, SEC63, PAK2, GOT2, TACR3, TAP2, GABARAPL1, PLA2G3, ATP5MF, ITGA11, STAT1, TAS1R2, PLA2G5, CHST14, EHHADH

Column: 12672_2025_2630_MOESM1_ESM.xls-table5-Unnamed_9
Genes (164): PTGIR, ADRB2, AMT, ALDH1B1, CREBBP, GTF2A1L, AKR1C3, B4GALT3, FXYD2, STMN1, AKR1D1, HNRNPA3, CYP1A2, TUBB3, CDKN1A, PLA2G12B, POLE3, RFC2, JMJD7-PLA2G4B, FZD7, MAP3K5, CD28, VANGL1, ACAT1, CCL4, ACADM, PDHA2, PLA2G3, ELOVL2, SLC2A2, CACNG8, SEMA4C, RFX5, DNMT3A, GATM, ACAT2, PMM1, POMP, RCHY1, PLCB3, GSTP1, XDH, AOC2, IFNA2, BUD23, THOP1, MT-CO2, GALNT13, ITGA9, LEF1, HES1, YOD1, NDUFS7, TAS1R1, RPL32, MBOAT1, RAD51, METTL6, B3GAT1, SLK, FN1, TAP1, SH2D1B, CCL5, UGT1A6, ERBB2, UGT1A5, POLR3D, VARS1, CD36, PFKL, GLS, NDST1, VWF, TJP2, ALDH2, SKIC2, MGAT5, INHBA, CYP2C18, PLA2G4B, TYR, GGT6, ITGAM, HPRT1, SIPA1, BIRC3, AARS1, IFNA4, SLC2A1, CD86, FUT2, CCL3, PFKM, MSH6, CRYL1, GTF2H5, NR1D1, SULT2B1, PPP3R1, ROCK1, CALM1, CCL11, PRKAG2, OR2M7, NEU1, CTBP2, ST3GAL5, EIF4G3, GSTZ1, FUT6, TNFSF10, PLA2G2E, CD38, PLOD2, MBOAT7, POLD4, ATP2A1, CACNB4, SPR, PRKCA, HEMK1, PGM2, DNTT, PPP3R2, MDH1, HYAL4, JUP, ATG12, XIAP, H2AC7, ADSL, RFC5, SMS, RICTOR, DHCR24, PEX16, PANK1, MIOX, SPDYA, FMN2, TJP3, NEU2, FGF6, MBL2, MDM2, PIGQ, SH2D2A, ADCY6, UGDH, AQP4, WARS1, PLA2G4E, BAD, CPS1, WNT9A, COXFA4, NAGPA, TUBA1A, CCL2, MTOR, FZD8, STX1A, SRPRB

Column: 12672_2025_2630_MOESM1_ESM.xls-table5-Unnamed_10
Genes (167): NT5M, FBP1, RPS10, GSTT2, IDO1, PML, H2AC25, C5, SDS, CD8A, MDH1, IFNG, CYP3A4, CCS, CA3, ACAT2, GLCE, TNF, RAF1, STX11, PRKCA, CTBP1, ROCK1, RYR2, PRKX, MTOR, ALDH1B1, STON1, ACTN4, POLD4, CYP4A11, CYP2C18, CD28, MGAM, GLUD1, PPP3R1, FADS2, EPN2, TYMS, PTK2, SEMA4A, ITGA4, AGT, RPS6KA5, PAK4, FADS1, HYAL1, TALDO1, IGF2R, ITGAL, MTHFD2L, PLA2G4B, FDPS, PIGH, MYH13, PGD, CD34, LRP2, BLM, THBS4, CALM1, CREB3L1, SRP19, ADRB3, BIRC3, HAL, HLA-G, TYMP, MT-CYB, PFKL, GK, MBD4, CCND1, FGF5, CACNG1, HSPG2, CDO1, HSD17B10, UGDH, DNMT3B, ZMAT3, FUCA1, CHSY1, TRPM5, MSH3, BCAT1, IFNA2, IFNA1, GGT6, EPX, PDHA2, IFNA5, FCER1G, KLRD1, RPA1, MTMR7, ST3GAL2, PIKFYVE, FUT5, NOD1, ABCA5, CCL2, XIAP, RHOA, PSMD6, OR2T33, XRCC5, HAO2, LSM6, F3, PPP3R2, GCNT3, ETV7, PPP3CC, MIOX, ATP5PO, HSD17B7, PANK4, PLA2G3, RRAS2, OXTR, RPN2, ALPL, ACOX2, MAP2K2, SLC2A1, PLOD1, BAD, POLR2I, JMJD7-PLA2G4B, BHLHA15, GRK3, PRKCG, ASL, SUOX, ALDH2, CPOX, ALOX15, LDHC, FARSA, ELK1, PLCB4, POLR1D, LEF1, ALDH3A1, PTGIS, SOCS5, MAP2K4, XRN2, TNFSF8, FUT1, IGF1, AMDHD2, CRY2, TPI1, PLPP3, ADH1B, CHAT, PLA2G6, MTMR6, NOTCH1, CDA, INS, ABL1, KDELR3, ST3GAL1, TSHR

Column: 12672_2025_2630_MOESM1_ESM.xls-table5-Unnamed_11
Genes (170): PGP, TKT, AOC3, PLA2G2F, CA4, GUSB, PLA2G4E, CAT, ADO, BRAF, KLRC1, HYAL2, TNN, CCL4, RPL34, TBP, PLA2G6, VASP, SOCS2, CD8B, UPB1, LCMT2, MTMR6, PDGFD, IFNG, EME1, ADH1C, SMC1B, COMT, RPS6KA6, POLA1, PPP3R1, GYS1, IFNA1, MGAM, OGG1, ACSS1, LDHC, HERC2, NEU1, NADSYN1, TNFSF9, OR4F5, FUCA2, GNPDA2, CSNK1E, NRG1, ARSG, CD274, SRP54, UGDH, MAP2K2, STT3A, HAGH, ST3GAL1, PIGO, SLC38A3, RYR2, CYP2D6, CALM1, HARS1, RIPK1, MAP3K20, STX16, PRKCB, ADRB2, HEXB, ERBB2, RHOA, MAP3K5, TMLHE, MYD88, ICOS, ADCY7, MSMO1, VEGFA, ERCC2, ADAM17, GLS, B4GALT2, FH, JUP, SCNN1G, TNF, POLD4, FAR2, FUT4, IGFBP3, ASIC2, PPP3R2, MCEE, CD36, COMP, CYP7A1, PLXNC1, MMP2, IFNA4, IGF1, ICAM1, MTOR, RAB11A, PLCB4, IGF1R, DGAT2, EIF2AK3, MYL7, HIBCH, HS3ST3B1, RAD50, FZD1, FZD9, FCER1G, STAMBP, CREBBP, F5, ALDH7A1, CEBPA, PLA2G10, CSNK1G1, HNMT, APOA1, INPP5A, PTPN6, NUMB, PTS, GRK2, H2AC8, PIWIL3, MT-CO1, CHST11, DHFR, CHPT1, ACAT2, BPNT1, MAPK9, POLR3K, PSMD7, FADS2, AGTR1, PGF, IL23A, LPCAT1, ATP6V0A1, BCAT2, XIAP, ACAT1, HSD3B7, EXOSC5, HK2, BLVRA, ALOX12B, TPI1, IL1B, CTTN, HNF1B, GALNT10, TXNRD1, POLR2J, GSTT1, TSHB, SPHK1, PDSS2, GSTO1, CKMT1A, MS4A2, TNFSF13, ATG12, UGT2A1, USP39, ABCB8

Column: 12672_2025_2630_MOESM1_ESM.xls-table5-Unnamed_12
Genes (172): PML, MS4A2, HEXB, DGKZ, AOC3, INPP5B, ELOC, GP5, CACNG8, PHPT1, EHMT2, ADCY5, HK2, B4GALT4, SCNN1B, DPYS, RPS11, MGAT3, IFNA2, ATP6V1G2, PSMA5, GMDS, GNMT, ADH4, CREBBP, GSTA5, HS2ST1, ADCY7, MTHFD1L, FXYD2, PSEN2, PDCD1LG2, PTDSS1, BRAF, PIGG, CD28, WNT2B, ARHGEF7, NKX3-1, THBS4, PTPN6, FUT3, DYNLL1, ALPI, JMJD7-PLA2G4B, ACADVL, RPA3, ATP6V0A1, CRHR1, GTF2A1, SKIC3, AKT1, PMS2, MAP3K1, ACAT2, ITGA3, ASL, VAMP1, UGT2A1, UGT2B28, VAV1, CREB3, POLR2J, MAPK10, RRM2B, TBKBP1, CXADR, P4HA2, LMNA, XRCC6, WNT3A, ETV6, IFNA1, SERPINA1, ALDH2, SARS2, FADS2, CYP7A1, PDE1A, MLH1, POLR3K, IGF1R, PRDX5, LBP, HK1, FBP1, BAD, SEC61G, SPAM1, FDFT1, SOD1, PLA2G2E, CHPF2, MAPK9, PLCB4, ROCK1, ADIPOR2, ACER2, SOCS3, PMVK, SHMT1, PPP3CC, UNG, CHST13, FCGR2C, ADH1B, CTF1, PPP3R2, FCGR1A, CCL3, MAP2K2, ARAF, ADRB1, ACE, ABCA10, NAGA, GK2, PTK2, HNF4G, COX8C, HLA-C, IL4I1, ACOX3, CYP27A1, ABAT, NME6, GLS2, CYP4F2, TNFSF13B, AGA, ULK1, ICA1, ATG4B, IARS1, TAP1, PAH, DDC, AGPS, RPA1, CLCA4, FCER1A, FZD4, FN1, TCF7L1, POLR3GL, TOMM40L, CDK1, HADHA, PRPF19, P2RX4, CCL5, PAK2, ATP1A1, ACTN1, ANAPC1, AKR1C3, ST6GALNAC1, HRH4, GUSB, PER1, SDHD, LEF1, CYP11A1, GYS2, PAPSS1, RFC4, IMPDH1, NUDT12, DDX42, POLE3, OXCT1, EPB41L3

Column: 12672_2025_2630_MOESM1_ESM.xls-table5-Unnamed_13
Genes (168): RIPK1, MTMR1, INPP4A, HS6ST2, ATP6V0B, DCTN2, GADD45G, INPP5A, CHST4, GRM1, HMGCL, ST8SIA1, PLA2G6, DVL3, HADH, TGFA, MECOM, HK2, ADGRB1, RAD51, TKTL2, ANAPC10, H2AC21, GTF2B, VEGFC, PIWIL2, ADSS2, ROCK1, FMO4, NKX6-1, GSTZ1, TNF, TAF4, AMACR, BUD23, OGDH, ADRA2C, EHHADH, HLA-DMB, INS, AKR1C3, INPP5D, TUBB2A, ACY3, ACOX3, ACAA2, HK1, ACAT2, KDELR2, ELOB, IGF1R, LMNA, RHEB, HSPA5, SHC4, MYL7, ALDH9A1, RPS12, HLA-C, GOT1, CCL4, ABLIM3, POLR1D, PFKFB3, FGF3, PRKAG2, PIGZ, MTOR, CCL27, IMPDH2, SCNN1A, SULT1A2, STIP1, MTHFD1L, DHDDS, SPDYC, SC5D, MTHFD1, ITGA4, ADH1B, PRKDC, NCBP1, FZD8, CYP2C18, ATP6V1G2, PLAUR, DAD1, SMS, SHMT1, UGCG, SLC27A1, JUP, NOD1, GLUL, ACAT1, NT5C1B, ITGA2B, OR52K1, PSEN1, ALDH6A1, POLR1B, MAP2K1, AGTR2, IL4I1, MYH13, BLVRB, IFNA1, GLA, BRAF, FUT2, IFNG, MAP3K3, CACNG6, CETN2, IRAG1, PRKCG, MYH14, ICOS, EIF4EBP1, PRKCA, PRKCD, PSMD8, POLD3, ACHE, TNFSF14, ITGA9, CTSW, ANAPC1, CACNA1A, MAN2C1, IKBKB, LSM6, ADH5, UGT1A9, APC2, PRKAA2, GLUD1, WNT11, UXS1, GALNT9, CHST15, FCGR1A, PPP3CC, HGSNAT, MGST2, RPS6KA6, ARPC4, ABCD4, CLOCK, VAMP3, STAM, GRIN1, HLA-B, AIM2, ATP2A3, MAPK10, RARS2, MT-CO3, TACR3, FADD, RFC4, AKT2, COASY, CACNG8, RAC2, PAPSS2, SNAI1, PECR

Column: 12672_2025_2630_MOESM1_ESM.xls-table5-Unnamed_14
Genes (166): PAK4, FCER1A, ALDH3A2, FUT1, SCD, CX3CR1, CD14, INPPL1, MAN2B2, HAO2, GCAT, PRF1, SIKE1, CKB, PLA2G2C, DAPP1, POLR2K, RPL36AL, NARS1, SPRY4, GPT, PHYH, IL21R, ATP1A3, PLCB3, BAD, UGT1A5, GPAA1, CARD6, NLN, POLD3, MGAT2, PTGES2, FZD6, GRIN2A, INPP5D, ADH1C, UNG, PPP3R1, GP9, ATM, WASL, ERBB2, IGF1R, ATP1B2, PLA2G10, DPYD, PDPK1, H3C14, RFC5, COL4A6, BMAL1, ATP2A2, PSMA4, PPP3R2, BDH1, IKBKB, ALDH1A3, BNIP1, ITGA3, CA8, LIG1, PDGFRB, CHST12, DCLRE1C, UBE2S, KIR2DL2, ACSS1, ID1, B3GAT3, DIAPH1, HSD11B2, IL4I1, RNASEH2B, MAP2K1, TLR6, KMT5A, NCF4, ADRB1, FGF4, RRAS2, CRH, OR52I1, HLA-B, FZD9, SF3B1, ATP5PO, ITGA9, LAP3, PGD, ST3GAL3, NT5C3A, LIPA, HHIP, TP73, ATP6V0B, VEGFB, HK3, PRPS2, JMJD7-PLA2G4B, FCSK, ITGAL, P2RX5, PNPT1, RYR2, ABCA3, DGKE, IL15RA, PTK2, BRAF, PRKAA1, CACNG6, ACAT1, LGMN, LDHB, HK2, ITPR3, PRKCD, PLA2G2E, DEGS2, ALDH2, ACAA2, MAP2K2, B4GALT7, ALDH7A1, MAP3K8, GALNT7, SCD5, EXOSC3, PAFAH1B3, PTCRA, GALNS, HLA-DMB, PLA2G3, PTPRN2, HLA-C, CLTCL1, NRF1, HNF1A, MTHFD1, TRMT11, B3GALT4, DGAT2, WNT10B, MVD, GSTP1, GTF2A2, PGF, CYP7A1, CYP2C18, GNPNAT1, B3GALNT1, F7, RAC3, ACP1, ACSL6, CES2, WNT9B, IMMP2L, PIP5K1A, MAP3K4, AQP3, SDHB, PRDX6, PCNA, DCXR

Column: 12672_2025_2630_MOESM1_ESM.xls-table5-Unnamed_15
Genes (162): GSTZ1, COX5B, NANS, HLA-DMB, ABCB11, IGF1R, MARS2, HIF1A, LDHB, PTK2, CCL13, PRKCE, NOS3, ILK, UCKL1, ADH1A, MTR, MAP2K2, ALG12, PSMA3, PGF, PIWIL1, EXOSC1, FOXA3, FGF1, ATR, SNW1, PPP3CC, HLA-B, HGS, GFPT1, IL15, IL22, IGF1, PHGDH, HS3ST1, AFMID, ATP2A2, NEU3, ACP2, B4GAT1, KCNJ1, ADSL, ALOX15B, ABL1, KITLG, UROS, CYP8B1, SMC1B, CEL, ITGA11, BRAF, CCL5, RAC2, AMPH, MT-CO2, IHH, SYNJ2, SCD, TAT, IDH3A, SEC61A2, NEIL1, ARSA, PLA2G2D, ADH4, PDPK1, PLCB4, COMP, MYD88, ANAPC1, CACNG6, GCNT4, MAGOH, MYH1, HSPA1A, TAF11, ID2, HMGCR, TACR1, LGMN, NRCAM, POMC, FGD3, RXRB, POLR2K, ROBO1, MAP3K7, FZD7, STX3, LY96, UBE2O, RPA2, LDHC, POLR2J2, MAP3K4, METTL2B, PFKFB2, ENOPH1, IFNA17, RPA1, OR51D1, HK1, SERPINB5, PLA2G2E, PIGU, ADH1C, UGT1A9, PLA2G6, ENPEP, H2AC19, GABARAPL2, LARS2, NMRK1, KIR2DL3, RFC5, CACNG7, SLC4A4, RAD50, HADHA, GRM1, ACADM, HADH, FUT8, DGKZ, CA14, IKBKB, ATP6V1G3, PLA2G10, MMP9, IDUA, PLAU, GALT, CACNA1B, RPS13, RBKS, ADH1B, PSME3, MAP2K1, CREB3L1, PANK2, SULT1E1, HLA-DMA, MAP2K4, MGST1, ST8SIA5, RPEL1, MAPK11, HLA-C, CREB3, INPP5B, DCTN2, CHST7, DVL2, IFNA1, VAV2, DDO, AGK, HEXA, IL7R, WASF2, PIM2

Column: 12672_2025_2630_MOESM1_ESM.xls-table5-Unnamed_16
Genes (168): TGFA, UGDH, FADD, HACD1, EDC4, PGF, RXRB, DOCK2, HEXB, UBE2M, C9, GRIN2B, ATIC, RIPK1, POLR2L, ALDH3B1, CPA3, JMJD7-PLA2G4B, ADRA2A, ITPR3, DHDH, SPHK1, SLIT2, SCLY, WNT9B, PLA2G10, PDPK1, GPT2, CXCR2, MAPK9, SDHC, RPA1, CHST6, MTMR1, ECHS1, PPP3CC, CTSS, CYP2S1, POLE2, OGDH, RPL35A, ATP1B3, OXA1L, MAP2K2, ICOSLG, GALNT11, F10, GBA3, MCEE, MGST3, INS, MAP3K8, B3GALT6, OR2J2, GLUD1, BCAT1, SENP2, ACSM1, PGAP1, ANAPC7, ITGAM, HADHB, MAP2K1, HEXA, HNF4A, DDC, TUSC3, WNT9A, RXRG, ABL1, FGF2, CTTN, BHMT, MDM2, ALDH7A1, HSD11B1, LY96, TAF12, RAD23B, RPA3, MIF, GCNT2, ACP5, PIK3C3, ARPC5, UGT2B11, NRAS, ALDOA, CCL4, CDC40, IFNG, CASP1, HS3ST3B1, COL4A1, HYI, FZD1, COX4I1, IDI1, DHODH, CCL11, PLA2G4B, ADA, PLA2G2A, TM7SF2, MLH1, ADRB3, NOS2, PLA2G3, HLA-F, CYP39A1, SETMAR, JAK1, UCP1, CREB3L1, ABCD3, ADH5, BRCA2, RPRM, HLA-B, PIP4K2B, NME6, ATP2A2, RPS6KB1, TAS2R5, MYH14, VAMP2, NDUFS7, EIF4EBP1, DGKD, HLA-DMA, ITGA2B, IKBKB, RYR2, NT5C1A, GRB2, HCCS, UST, ADCY3, ATP6AP1, AKT1, MT-CO1, CREBBP, SMO, PCNA, PTPN6, ADCY5, IBSP, BCO1, NCF2, ACSL6, TKFC, UPB1, APH1A, DMGDH, ALOX15, RAC2, ATP1A2, IL9, CACNG7, HK1, ITGA4, CXCL8, VPS37C, LDHD, G6PC2, ETNK1, FARSB, PSMA2

Column: 12672_2025_2630_MOESM1_ESM.xls-table5-Unnamed_17
Genes (163): IRAK4, HLA-A, HK2, INS, CH25H, ATP1A4, CLDN20, MTMR2, MSH6, B3GNT3, IDH2, MYL12A, HS3ST2, CREB3, BAD, FGF21, ACAA1, PPM1D, MAPK10, LEF1, IFNA21, AGPS, PIP5K1B, GCNT1, PLA2G4B, BCAT2, HLA-DMB, DBI, CCL8, SGSH, ALDH7A1, ANAPC11, HADHB, TUBA1B, CFLAR, CXCL8, ADCY4, PPP3R1, TPH1, CGA, TAF5L, INPP4A, MAP3K8, HADHA, AARS2, CACNG7, CCND1, RPTOR, CNOT3, MT-CYB, UGT2A1, RBX1, GUSB, PFKFB1, PLCD3, SPIRE2, WNT10A, RB1, KAT2A, DDO, PARP4, PLA2G12A, CACNG8, OR8I2, QPRT, ALDOC, JMJD7-PLA2G4B, ADRA2B, PIGT, ITGA4, RDH10, UGT2B11, EXOC7, FZD8, HEXA, RAC3, POLR3H, F9, POLD3, POLR1D, AP4S1, ALDH9A1, SF3B3, ITGA3, GLA, RXRA, SHMT2, STX10, MAS1, PRKCG, MAP2K1, ABCA2, CD34, NKX2-2, HMGCL, GRM1, NAA80, WNT9A, ALDH3B2, PTK2, PDPK1, HK3, FZD3, MAPK9, AKT1, MYH15, RPA4, CD36, PTPRJ, HSD17B2, AKT2, TPMT, AGPAT3, SHC4, PSMF1, OGDH, PAFAH2, CTSG, MAN1C1, SGPL1, RPS6KB2, CHST13, MT-ATP6, RBL2, NSDHL, FZD4, CYB5R3, ADH7, BRAF, MVB12B, FCGR1A, CD40LG, AHCYL1, RPL37A, GLS, COL4A2, CCL13, PARVG, GRID2, RPA2, DGKE, PLA2G4A, ATP6AP1, NOS1, CHP2, SEC11A, CA9, ROBO2, HLA-C, UBE2Q2, TGFA, HAGHL, GSTA3, ATP2A3, ACO2, NDUFS7, HLA-E, SOD1, GSTO1, GOT2, MTHFR, ADH1C, BAX

Column: 12672_2025_2630_MOESM1_ESM.xls-table5-Unnamed_18
Genes (153): PNPT1, PRKCG, ANAPC5, CD19, LEF1, PTGS2, IFNG, ATP1B1, CPEB1, YARS1, UGP2, BAD, CDK1, VAMP7, HLA-G, HLA-B, IL12B, ROCK1, GRIN2C, DPM2, PIKFYVE, TPM2, PLA2G2E, CA1, CSGALNACT2, ERBB2, B3GALT5, IFNA6, ADSS1, GUSB, ITGA2B, ABCC2, NAMPT, SPDYC, CYP26A1, CFTR, GANC, BRAF, ANAPC7, GSTP1, CNOT2, UCHL1, AOC3, ALDH3A2, MYL7, PIP4K2B, GNAT3, ALDOB, ADH4, ACSS1, IL17RB, CDO1, CYP3A43, PLA2G2A, P2RX1, CD276, CXCR1, PRKACA, BAX, ONECUT1, IL1B, MME, RNASEH1, RPA4, DBT, PARP3, ATG5, ALDH9A1, SRSF9, NRAS, H3Y1, MT-CYB, SOD1, SPCS1, TGFB1, CREB1, PECAM1, ADH1A, TFPI, GGT7, RIPK1, AKT2, GSTM1, IDH1, DBH, MAP2K1, SHMT2, MYL6B, GFPT1, AKR1B10, WASL, HLA-A, TAF13, POLR1E, HS6ST1, NAT1, UGT2B10, PLA2G6, IL4I1, CACNA1A, PRKCQ, FLCN, SRR, ITGA5, RXRG, HLA-DPA1, CREBBP, RAB5B, HSD17B3, SOAT2, CUL1, HLA-DMA, RPA3, HADHA, COX8C, BID, CHAD, PIGK, TREH, ATP1B2, HEXB, TACR2, NEU3, DVL1, MAP3K1, MAPK10, ITGB2, ARPC4, NR1H3, AWAT2, CARD8, MAPK9, CACNG6, PLA2G2F, MAP3K7, LAMP2, GOT2, PPARG, PLXNA1, POLR2L, AKT1, DDB2, CCL7, OR2D2, CD40, ADAM17, WNT4, ABL1, CYP4A22, ACOX1, DGKD, RPS15, GALNT8

Column: 12672_2025_2630_MOESM1_ESM.xls-table5-Unnamed_19
Genes (155): LMNA, KIT, PRKACB, GNG13, BAD, PLA2G4E, ACSL6, JAK3, GPX7, ACOT1, SOD2, RNASEH2C, ULK1, SEC11C, ATP6AP1, RXRB, AICDA, TG, NT5C, POLR2J3, ABO, ARPC1B, CD14, GLUL, ADH6, PLA2G4A, PLA2G2E, HLA-DMB, XRN1, MT-CYB, ATP6V1F, NEUROD1, BBOX1, CD40, XYLB, ICOSLG, LDHB, RAD51C, LCT, NOS2, AKT1, PLA2G2F, FPGT, CSNK1G3, OR2D3, BID, CREBBP, ACO1, NAGLU, IL12B, GP5, RPL37, SNAP47, GSTA5, SMPD4, AKT2, INS, PDGFD, PARP2, PCYT1A, IMPA1, CCL3L3, PPP3R1, ITGA7, PSME4, PDGFRB, HS3ST3A1, FZD6, ALDH3A2, ABCC11, BACE2, NARS2, GALNT14, ECHS1, RFNG, GGT5, MYH1, CYP21A2, UGT2B7, MT-CO3, GZMB, GLS, HADHA, MAPK11, ARPC5, AVPR2, PSAT1, MDM2, POLD3, CXCL8, RAC3, MAPK10, B3GAT2, MMP2, SHC4, NME1-NME2, MAP2K1, ATP1B3, POLR2K, ACY3, PGAM2, CCL7, RBL1, PLA2G10, APIP, MAPK3, PPP1R12A, ACIN1, CRB3, AGPAT4, ICOS, DDC, H6PD, PCCB, DPYS, RPA3, IL2, H4C9, FCER2, PTK2, POLR3H, MT-ATP8, RUFY1, JMJD7-PLA2G4B, PLA2G6, MAPK9, FCSK, CES5A, UGT2B11, RB1, WNT2B, NEDD4L, F8, AKT3, NRG3, UBE4A, ITGA3, DPM1, AMY1A, PLA2G5, VAV1, ADH7, ANAPC5, GPR35, INPPL1, MDM4, TP53, ADH5, NRAS, ARRB2, FTMT, CCL11, PIGY, ABL1, GTF2IRD1

Column: 12672_2025_2630_MOESM1_ESM.xls-table5-Unnamed_20
Genes (158): CSGALNACT1, ROCK1, HEXA, ALDH9A1, HLA-DPB1, UGT1A9, RPEL1, RPA2, ADH6, NANP, MRE11, PARN, MMP1, PRKCG, FZD7, PDE11A, CADM3, GARS1, ACOT7, PLA2G5, TXNL4A, GAD1, VTN, MYC, CYP2C9, B3GNT6, HIF1A, NOS3, ACLY, TAF9, ADRB2, BAX, FBXO43, PTPRN, ARPC5, RAB5A, COX5B, MAP2K1, CACNA1A, PRKACG, HLA-A, ARPC3, COL4A4, RPS6KA2, ATP5PO, POLR1A, ADH5, CREB3, CASP3, ABCC6, RB1, METTL2B, MAPK9, POLD3, LEF1, AFMID, CACNG7, RBPJ, NDST2, GRIN2D, VAV2, WNT11, PDGFRB, MCM4, TUBB4A, NCF4, PTPRF, NMNAT3, POLA2, ALDH6A1, MAPK14, VAV1, BHMT, RET, UGT2B4, SHH, PSME3, CLDN20, FCGR3B, POLB, AKT3, AMT, RPL38, CCL8, UGT2B10, IFNA7, GOT1, PLXNA2, F11R, RXRA, FLT3, MAP2K2, GANAB, AMY1B, DPYD, MPV17L, PIK3R4, GSTO1, HSD17B1, MAT2B, MAPK10, CD14, CYP2A13, GYPA, IMPA2, ME1, VASP, PIGL, CD40LG, SGMS1, EDNRA, ACYP2, NFAT5, MEFV, HIBCH, SEC22B, ATP5PD, IRAK4, TAS2R3, PLA2G1B, PLA2G10, JAK2, LAPTM5, SMAP2, ERO1A, CGA, AKT2, HK3, INS, MGST2, PLA2G12B, FZD9, ID4, GALK2, IL1B, B4GALT3, KLKB1, DGKH, GSTA4, GRB2, OR4K13, P4HA1, THRB, BRCA1, HLA-DMA, HEMK1, CCR9, KHK, TPM1, BTK, MYL7, ATP1A4, RXRG, AKR1B1, AASS, SPCS2, RAC2, ETS1

Column: 12672_2025_2630_MOESM1_ESM.xls-table5-Unnamed_21
Genes (155): LCMT2, MAPK9, THRA, BRCA2, PLA2G2A, ECHS1, NDUFA2, GAD1, ADH1B, HLA-G, MAPK11, CR2, SMC1A, TCERG1, DTX1, ATP6V0A4, SH2B1, ETS2, APEX1, IDS, VCAM1, GLDC, ADRB1, LDHAL6B, IKBKB, PLA2G4B, MDM2, ADH1A, MMAB, FCGR2A, RASSF1, PNP, VAMP4, POLR2K, TAF10, AKT3, POLR3C, AMY1C, VAV2, HMGCL, B4GALT2, PLXNB3, WNT10B, FCGR3B, FZD8, WNT1, CHP2, NDST4, AWAT2, PLA2G6, GNA12, RPL14, POLE2, PGAM1, MGST1, BID, EDN1, ITGB1, PTK2, FBP1, MAT1A, ACOX1, ITGA4, MLYCD, NOS2, MAPK12, HLA-DPA1, PRICKLE1, THPO, G6PC1, HLA-A, RXRB, C1D, OR4K2, BRAF, NCF2, CD14, BLNK, AXIN1, PIGV, HAL, ACSL6, ABCC3, ACER3, IFNA8, THBS4, IARS2, JMJD7-PLA2G4B, MAP2K2, RPA2, GRIN1, MMP1, SMAD3, IL13, MT-CO2, ME1, SEC62, PRPS1L1, HK1, ERBB2, TAS2R9, ATP2A2, CHST3, CDC14B, CD22, AKT1, POLD3, AP1S3, COX4I1, RPS6KA3, TIAM1, EHHADH, MAP2K3, CYB5R1, ISG15, AKT2, INPP5D, PSMB10, PIP5K1A, PLA2G12B, CYP19A1, SHC4, AKR1B1, MAP3K14, HLA-DMA, ERBB4, NRAS, FLT1, ITGA5, ITGA2B, AOC1, WASF1, CREB3L3, C1GALT1, SPI1, ARRB1, CCL7, IFNA17, ATP1B1, UGT2A3, ALG1, GAD2, FOXA2, ATG7, UPRT, GPX6, DMD, ATP1B2, IL1A, CXCL8, PRKCG, PCNA, CYP1A1, PNLIPRP2, MDH2

Column: 12672_2025_2630_MOESM1_ESM.xls-table5-Unnamed_22
Genes (154): C8A, SPIRE1, ADH1B, CD72, U2AF2, AKT3, CHST12, PIGB, CREBBP, KRAS, MAPK10, ADRB1, TNFRSF17, MAP2K2, SMO, RXRG, GTF2H2, MAPK13, IVD, POLR2B, AXIN2, MAP2K1, UGT2B7, ASNS, CTSK, LCMT1, ATP6V0A2, HLA-F, PLXNB1, MAPK3, HLA-DQA1, IFNA10, ABCC9, PLA2G2E, RAET1E, HS6ST3, CANT1, UGT1A4, UROC1, TAS1R3, PTGS2, ATP5PO, PAPOLA, ITGA4, RPS6KB1, PAX4, HSPA1L, PTH2R, RAD23A, NSF, AMY2A, CHPT1, ALDH9A1, CYP17A1, HADHA, SYNJ2, PSMB9, CYP26C1, ATP6V0A4, ACYP1, ARPC1B, POLL, GK, ATP1B3, IL1R2, CD19, NFAT5, PLA2G4A, OR2AK2, MYH15, WNT10B, SMC1A, ST3GAL4, CXCR4, ARNT2, CTBP2, RB1, ALDH3A2, SCIN, REC8, STAT5B, AKT2, MGAT4A, TPR, PLA2G2F, MCM3, UBE2K, NFKB1, NDUFA3, ARSB, PLA2G4B, MT-CO1, ICOS, MAPK9, SHC4, HAO1, GNA11, LEF1, EMD, RPS6KA5, MASP1, PNLIPRP1, MAP3K7, GALNT18, BRAF, FECH, FMO1, GRIN2A, TUBB4B, ALDH1A3, PIK3R3, POLR2L, HSD17B12, DLD, PIP5K1B, ADH1A, VAMP8, FLT4, CERK, NRAS, CYP1A2, SSBP1, GSTM4, PRPS1, UGP2, CSNK1D, FLT1, NMNAT2, IFNA21, POLD1, AKT1, SPCS3, MTMR2, ALDH7A1, AQP1, CD40, IFNA17, BAX, P2RX3, FPGT, IKBKB, CLTCL1, RPS15A, ITGB1, HSPA5, ITGA7, GSTA5, GOT2, TP53AIP1, PRKAG3, MAPK11, PCCA, KARS1, TAT

Column: 12672_2025_2630_MOESM1_ESM.xls-table5-Unnamed_23
Genes (150): CYP3A7, CA13, HSD17B4, ACTN4, PLA2G10, MAPK13, MAPK11, ULBP3, PLA2G5, DDX6, NT5E, PDX1, GGCT, CACNA1D, ALG10B, ATP1B4, NDUFA1, C9, HK2, B3GAT3, STAT5A, HMOX1, BCKDHB, DCTN5, PYGB, ATP12A, IL7R, ATP6V0D1, POLR3A, ABCG2, AKT1, FAU, UGT2B11, FZD9, HLA-DQA2, PLA2G7, PTH1R, RBL2, ALDH9A1, MAP3K1, GNA11, DTX2, DUSP16, FMO2, CYP2C19, MAPK10, IFNA13, PRNP, PIP4K2B, MLST8, NRAS, PAK6, CYP11B2, MAPK12, NME4, AKT3, RPA4, ITGA4, SOS1, SEMA3G, IKBKB, PLA2G2C, UBE2D4, ITGA3, ADH1C, TAS2R1, HACD2, AKT2, FGFR1, SEC61A1, TGFA, HSPA1B, AHCYL1, CASP3, PSMD2, PIGX, ATP1A4, MBOAT1, MT-CO2, NFKBIB, SMS, ALDH3A2, H3-4, CBS, PGM1, POLD1, IFNA6, PTK2, GALNT12, PCNA, AK1, SMPD2, B4GALT4, ROCK1, YKT6, TAF7, DERA, RAG2, AGXT, CDC14A, AXIN1, GAMT, AP4B1, LAP3, CXCL14, STAM, ALDH7A1, COX8C, ITGA5, TNFSF11, RAB23, PLA2G2A, NFKB1, NOS1, TRMT11, MAPK3, CYP1B1, POLD2, RAC2, OR4N5, ALDOC, ARPC3, ISYNA1, WARS2, TUBB3, GNA13, HEXB, IFNA21, ACSM3, GRIN2B, B4GALT7, JAK1, UGT1A1, BRAF, HSD11B2, HLA-E, MDM2, UGT2B4, CCL25, PNLIP, MCM6, MDH1, SIGLEC1, GK2, MYL12A, RXRA, IL12B, MGST2, ADRB1, RBM17

Column: 12672_2025_2630_MOESM1_ESM.xls-table5-Unnamed_24
Genes (152): ITGA2B, KCNB1, CRAT, ITGA11, PFN1, PYGM, RAC3, PLA2G2D, HLA-DPB1, CADM1, PIGA, AOC1, ATP1B1, RAPGEF1, GSTM3, TPO, ASMT, PLA2G6, ALDH3A2, CTH, UGT2B17, AHCYL2, MT-ATP6, SPP1, DLAT, CD79A, HK3, PSPH, UBOX5, CYP2C8, MGST1, GTF2H1, CSNK1A1, PLA2G2F, A2M, TNFRSF1B, DGAT1, CACNA1E, MT-CO1, BAX, NRAS, ITPR3, IAPP, RB1, PIWIL4, POLR3G, GLUL, CHP2, ERBB2, MGST3, ITGB1, MME, ABCC4, NFKBIA, PRPF38B, RPSA, POLD2, KCNQ1, ACAD8, HSPA2, HEXA, TNFRSF17, EMD, MTAP, CYP11B1, WNT4, OR2L3, PSMD3, AKT2, AP3B1, PRKX, THY1, IL12A, MAML1, EDNRB, NFKBIB, ST3GAL3, RXRA, ENPP7, BRAF, MUS81, TACR1, CTBP1, PRKCG, MDM2, NME1-NME2, MCM5, PYGB, IQGAP1, UGT2A3, MAPK13, AKT3, RAG1, KMT5B, HSD11B1, GAD2, CASP6, C7, SMAD4, STT3B, MMP9, NADK, RPA4, RELN, MAPK11, HLA-DQB1, ALDH7A1, AXIN2, VAV1, HMOX2, ADH4, AVP, FCGR3A, ACTG1, GRB2, MAP2K2, NME1, SCIN, UGT1A1, HLA-A, GALNT2, TP53I3, SKP1, G6PD, AKR1B1, IL23A, B3GAT2, TARS3, AKT1, IFNA6, PTGS2, SRP72, C9, DCP1A, TPM2, TCF7, IFNA7, APOA5, INPP5J, BID, BTRC, SNAP23, SLC9A3, SNCAIP, ALDH3B1, PRSS3, AGMAT, MSH6, IFNA14, LDHAL6B, EXO1, MAP2K1

Column: 12672_2025_2630_MOESM1_ESM.xls-table5-Unnamed_25
Genes (147): MAPK1, C1QB, MAP2K1, NRAS, BET1L, ITGA11, AK2, IKBKB, POLE, PLPP1, UGT2B11, PRF1, IL2, MT-ATP8, MT-CO2, PAOX, SEMA3F, UGT1A3, RBL1, NIT2, ACSM4, TAF6L, AKT3, SUV39H1, SUCLG1, INPP5K, MT-CO3, HK2, LDHAL6B, GUCY1A2, DEGS1, WNT10A, ACACB, PGM1, DSC2, GSTM2, PIKFYVE, STAT6, B4GALT2, CSF2, NFKBIE, RB1, ABCC5, ADIPOR1, HK1, TACR2, PRSS2, PRKX, ME2, MAT2B, AKT2, NTRK1, B3GALT2, TGFB2, RXRB, DDB1, CTNNA1, THOC1, CACNA1B, IKBKE, KLHL9, CTBP2, CREB3L2, PLA2G2E, VAV2, IFNA7, NME2, CALML5, CCL14, RASGRP3, NHERF2, NNMT, PDGFRB, LAMP3, PLCD3, PMAIP1, ITGA3, HLA-DMB, CTF1, RPS16, FCGR3A, LARS1, UGT1A4, PLA2G4A, POLA2, EXTL1, TOP3A, GALNT3, GRIN2C, ERBB3, PRG2, ADH4, SMAD3, ALDH7A1, CYP2B6, MGST3, CR1, ADCY4, STAT5B, IL1A, KRAS, ARPC2, MAP2K2, HLA-DQA1, CTH, FMO3, CSNK1G2, CYP2C9, WASF3, ARF1, NOS2, IFNA16, PSMC6, UCP1, TAS2R16, PYGM, SRP68, MAN1A2, HSD17B6, KIR2DS5, GOT1, CD3D, PFN2, IL11RA, RPS6KB2, NFKBIA, NR5A2, RPS6KB1, GPLD1, POLR3B, ECHS1, HLA-G, ERBIN, PGF, AKT1, OR4K17, OGDHL, APAF1, GLYCTK, NEFM, ZCCHC7, AGXT, ITGA7, MAPK13, PLA2G2A, WNT9B, PLA2G12B

Column: 12672_2025_2630_MOESM1_ESM.xls-table5-Unnamed_26
Genes (138): NCOR2, ALDH3B2, VPS37D, B3GALT1, DSG2, PLPP2, GOT1, OR2L8, GSTM5, ALDOA, SEPTIN5, PLRG1, COX7B, RAD54B, F12, PIKFYVE, BRAF, SMAD3, PIK3R5, MAP3K7, ACOX2, MAPK13, NRAS, CTBP2, AKT1, GSTA3, ENO1, PYGL, AKT2, POLE2, PC, LPL, ITGA5, AKT3, HLA-DPA1, FTCD, TUBB2A, ITGB2, CLTCL1, HMGCS2, TSC1, RAC3, STX18, MAP2K2, CD3E, CD81, HSD17B7, AXIN2, NUCLEOLIN, MLYCD, HK1, MAPK3, NFKB1, UGT2B17, PDX1, FGFR2, GTF2F2, RPL27, C8G, SARDH, RAB11B, LDHA, SGPP1, ATP6V1F, SPHK1, ADCY3, PDPK1, UBR5, UGT2A3, WNT9A, POLR3C, NFKB2, PAK6, PLA2G2A, EXOC3, ABCA12, ALDH9A1, ADH5, PIGC, PLA2G10, PYCR1, FCGR2A, AK4, GAA, RXRG, SKP2, ASH1L, NODAL, EXTL2, MYLK, ATP6V0A4, CSNK1E, TKTL1, DLD, PKLR, MCM7, ACTG1, PIDD1, TAS2R4, PRKX, ALG10, NEIL3, GALNT17, UGT1A10, HLA-G, INPP5K, RNASE3, PRKAG2, TGFB1, UGT2B15, CD19, PTGS2, MYC, CDK4, TPM1, ATP5PD, MAT2A, IFNA8, HLA-DMA, NME3, CCL15, LAMC2, CLDN20, PTGS1, COX5B, SYNJ1, PSMD1, PPOX, C1QA, GRB2, NPY5R, FLT1, GRIA2, IKBKB, PLA2G12A, POLR2A, VARS1, SKP1

Column: 12672_2025_2630_MOESM1_ESM.xls-table5-Unnamed_27
Genes (142): TGFA, KIR3DL1, MAPK14, MTR, CTSL, IL24, NDUFA2, NEU4, UGT1A8, PLA2G4A, GTF2F1, ACTN1, PLA2G4B, MAP3K7, UBE3A, CYP2A13, CTNNBIP1, ASS1, SEM1, IKBKE, MARS1, BMP8A, CCL28, TCF7, PIP5K1A, UGT1A1, ALG11, ABCG1, IFNA10, IL1A, GADD45A, PARS2, TDG, ALDH4A1, GNAI1, PLA2G5, CYP2C19, SLC1A2, PRSS1, MDM2, ADCY2, CACNA1C, SMAD4, CTNNA1, CASP5, SMAD1, PLCD4, CCDC12, ALDH1B1, SETD1B, ABL1, HLA-DPB1, NFKBIE, ALDH9A1, ST8SIA1, POLD1, PFKP, F13A1, PLA2G2C, AKT2, SMAD3, SDHA, ATP1A1, IL4, COL5A1, PEX11G, GOSR1, ADH5, ULK2, COP1, NCR1, POLA2, IQGAP3, FBXW11, RFXANK, IMPA1, AMDHD1, ARRB2, ATP6V0E2, GRIN2D, COX8C, GALNT1, MAP2K2, PSMC4, AKT1, ITPR3, ALDOC, EHHADH, NFKB1, SOS1, ALDH3A2, EXTL3, POLR3F, IL12B, CASP3, MYL12A, AKT3, NFKBIA, RAC3, ITGA2B, MAPK3, PECAM1, MT-CO1, CCL14, GSTM1, FGFR1, DMD, TPM3, GSTA1, LDHA, FCGR3A, CCKAR, ERCC1, MS4A1, CR2, RPS17, HLA-DQA2, LDHAL6A, LPCAT3, CNOT4, ADCY3, MDH2, AMT, SCNN1G, PYGL, IKBKB, ARNT, STX4, UGT2A3, PDPK1, POLR3C, CTBP1, ROBO3, UBE2G2, HK3, PLTP, FTH1, KMO, ATP6V0A4, UGT2B11, LAMC1, FCGR2B
